Paper: PMC8825824
Gene lists read by software from the paper's tables and supplementary files (Rummagene). Names were converted to human gene symbols, whatever the organism studied; row order is not kept.

Column: 41398_2022_1825_MOESM1_ESM.doc-1-Nearby_gene
Caption: the quality control. The flow chart of the study was described by the Fig. **1**  Supplementary Material
Genes (17): ADK, ASB2, BLVRA, CACNA1C, CRK, DAB1, EBF2, GAB1, GRM1, KANSL2, KAT2B, KDM2B, OTOGL, PPM1H, RALYL, URGCP, USP44
